Paper: PMC3592909
Source: Rummagene, which extracts columns of genes from supplementary tables. Genes are given as human symbols even where the study used another organism, and not in the table's order.

Column: pone.0058058.pdf-5-Gene_Symbol
Genes (11): KCTD4, RPS4Y1, SCGB2A1, AMPD1, RPS4Y2, TNFRSF12A, IGF2BP1, INSL5, IL2RA, ZFY, NTS
